Paper: PMC8258334
Source: Rummagene, which extracts columns of genes from supplementary tables. Genes are given as human symbols even where the study used another organism, and not in the table's order.

Column: enm-2021-962.nxml--Gene_symbol
Caption: pattern of separated three groups which are normoglycemia, prediabetes and T2DM (Supplemental Fig. S2). **Table 1**  List of Representative Cytokines Showing More than 2-Fold Change at Least Once in the Three ComparisonsT2DM/prediabetesIGF-IIIFN-lambda2IL-15NGF-βBLKPROZAFPCA15-3CEACRPFSHThyroglobulinSTAT6
Genes (13): ADAM2, AFP, BLK, CRP, FSHB, IFNL2, IGF2, IL15, NGF, PROZ, PSG2, STAT6, TG

Column: enm-2021-962.nxml--List_of_cytokines
Genes (8): AFP, BLK, BRD2, CRP, IGF2, IL15, PROZ, STAT6
